Paper: PMC9512788 (part 1 of 2)
Gene lists read by software from the paper's tables and supplementary files (Rummagene). Names were converted to human gene symbols, whatever the organism studied; row order is not kept.

Column: 41421_2022_438_MOESM17_ESM.xlsx-Supplement_table_19_Significan-gene_a
Caption: secretory phases of the human uterus, respectively (Fig. 3a; Supplementary Fig. S6a–c, Tables S16, **S17**)  Supplementary Table S17
Genes (196): ACKR3 ADRB2 AGT ALOX5 ANGPT2 ANXA1 AXL BMP2 BMP8B BTC C3 C5AR1 CCL11 CCL19 CCL2 CCL21 CCL22 CCR1 CCR10 CCR7 CCRL2 CD40 CD40LG CD44 CD46 CD47 CD72 CD74 CDH1 CMKLR1 COL14A1 COL17A1 COL18A1 COL1A1 COL1A2 COL3A1 COL4A1 COL4A2 COL4A5 COL4A6 COL5A1 COL5A2 COL5A3 COL6A1 COL6A2 COL6A3 COL7A1 COL9A2 COL9A3 CSF1 CSF1R CSF3 CSPG4 CX3CR1 CXCL10 CXCL11 CXCL12 CXCL13 CXCL2 CXCR3 CXCR6 DLL1 DLL4 DPP4 EDN2 EFNA1 EFNA3 EFNA4 EFNA5 EFNB2 EGFR EPHA1 EPHA2 EPHA3 EPHA4 EPHB1 EPHB3 EPHB4 EPHB6 EPOR ERBB3 ERBB4 EREG ESAM F10 F11R FAS FBN1 FGF1 FGF10 FGF18 FGF2 FGF7 FGFR1 FGFR2 FGFR3 FGFR4 FLT1 FLT4 FN1 FPR3 FZD6 FZD9 GDF11 GPR37 HGF HLA-E HLA-F ICAM1 ICAM2 ICAM3 ICAM4 IFNG IGF1 IGF2 IL15 IL1B IL6 JAG1 KDR LAMA3 LAMC1 LEFTY2 LGR4 LTBR MDK MERTK MET NGF NGFR NMU NOTCH1 NOTCH2 NOTCH3 NOTCH4 NRG1 NRG2 NRP1 NRP2 NTF3 PDGFA PDGFB PDGFRA PDGFRB PLAUR PLD2 PLXNB1 PLXNB2 PLXNC1 PODXL PROS1 PTHLH PTN PVR PYY RLN2 RSPO1 RSPO3 SCGB3A1 SELE SELL SELP SEMA3E SEMA4A SEMA7A SIRPA SPP1 TEK TFRC TGFB1 TGFB2 TGFB3 THBS1 TIMP1 TNC TNF TNFRSF10A TNFRSF10B TNFRSF10C TNFRSF11B TNFRSF13B TNFRSF17 TNFRSF1A TNFSF10 TNFSF12 TNFSF14 TNFSF15 TNFSF9 TYRO3 VCAM1 VEGFA VTN WNT2 WNT4 WNT5A WNT7A

Column: 41421_2022_438_MOESM17_ESM.xlsx-Supplement_table_19_Significan-gene_b
Caption: secretory phases of the human uterus, respectively (Fig. 3a; Supplementary Fig. S6a–c, Tables S16, **S17**)  Supplementary Table S17
Genes (185): ACKR3 ACKR4 ADRB2 AGTR1 AGTR2 ALOX5AP ANGPT1 ANGPT4 APP AREG ARF1 AXL BMP2 BMP4 BMP7 BMPR1A BTC C3AR1 CCL11 CCL19 CCL20 CCL26 CCL28 CCL8 CCN3 CCR10 CCR7 CD34 CD40LG CD44 CD47 CRIPTO CSF1 CSF3 CSF3R CX3CL1 CXCL12 CXCL16 CXCR3 CXCR4 DLL4 DPP4 EDNRA EFNA3 EFNA4 EFNA5 EFNB1 EFNB2 EFNB3 EGFR EPHA1 EPHA2 EPHA3 EPHA4 EPHA7 EPHB1 EPHB3 EPHB4 ERBB3 ERBB4 ESAM FAS FASLG FGF7 FGF9 FGFR1 FGFR2 FGFR3 FGFR4 FGFRL1 FLT1 FLT4 FPR1 FPR3 FZD1 FZD2 FZD3 FZD4 FZD5 FZD8 GAS6 GDF11 GDF7 HBEGF HEBP1 HGF HLA-E HRH1 IGF1R IGF2R IL10 IL11 IL15 IL15RA IL1A IL1B IL1RN IL34 IL6 IL7 INHBA INHBB ITGAL JAG1 JAG2 KDR KITLG KLRC1 KLRG1 LDLR LGR4 LGR6 LIF LILRB1 LILRB2 LRP1 LSR LTB LTBR NCAM1 NGFR NMUR1 NOTCH1 NOTCH2 NOTCH3 NOTCH4 NPY1R NRG1 NTF3 NTRK2 NTRK3 OSM PDGFC PDGFD PDGFRA PDGFRB PGF PLAUR PLXND1 PSAP PTH1R PTH2R PTN PTPRS RARRES2 ROR1 ROR2 RPS19 RSPO3 RXFP1 SCGB3A1 SELE SELL SELPLG SEMA3C SEMA3F SEMA4C SEMA4D SEMA6D SEMA7A SIRPA SMO SORL1 TEK TGFA TGFB1 TGFBR3 TNFRSF10D TNFRSF12A TNFRSF14 TNFRSF1A TNFRSF1B TNFRSF25 TNFRSF9 TNFSF10 TNFSF13B TNFSF9 TYRO3 VEGFA VEGFB VEGFC WNT2 WNT4 WNT5A WNT7A

Column: 41421_2022_438_MOESM14_ESM.xlsx-MFAP5-Unnamed_0
Caption: subpopulations: MFAP5+ myometrial, DCN+ myometrial, and secretory myometrial muscle cells (Supplementary Fig. S2e, Tables **S14**)  Supplementary Table S14
Genes (119): ACTA2 ACTG2 ALDH1A1 ALDH1A3 ANXA1 APOD APOE ARC ATP1A1 B2M BAG2 CALD1 CCN1 CD55 CD74 CDC42EP3 CES1 CFD CHRDL2 CLEC2B CNN1 COL12A1 COL1A1 COL1A2 COL3A1 CRABP2 CRYAB CSRP1 CXCL12 CYBA DCN DES DSTN ECM1 ECRG4 EMP1 ERRFI1 FILIP1 FILIP1L FLNA FTH1 FTL GADD45G GNG11 HBA2 HBB HERPUD1 HES1 HLA-A HLA-B HLA-C HMGA1 HSPB8 ID1 ID3 IER3 IFI27 IGF2 IGFBP2 IGFBP5 IGFBP6 IGFBP7 KLF2 KRT18 KRT8 LMCD1 LMOD1 LPP LUM MFAP5 MMP11 MSX1 MT2A MYH11 MYL9 MYLK NEXN NHERF2 OGN PCP4 PDLIM3 PENK PGRMC1 PHLDA1 PHLDA2 PPP1R12B PPP1R14A PRXL2A PTGDS PTGER3 RAMP2 RASD1 RCN1 RPS17 RSPO3 SCGB1D2 SCGB1D4 SCGB2A1 SERPINE1 SFRP1 SFRP4 SLC2A3 SLMAP SMIM22 SOCS3 SORBS1 SPARC SVIL SYNPO2 TAGLN TAGLN2 TES TIMP1 TPM1 TPM2 TSC22D1 TSHZ2 VCAN WFDC2

Column: 41421_2022_438_MOESM14_ESM.xlsx-DCN-Unnamed_0
Caption: subpopulations: MFAP5+ myometrial, DCN+ myometrial, and secretory myometrial muscle cells (Supplementary Fig. S2e, Tables **S14**)  Supplementary Table S14
Genes (122): ACTA2 ACTG2 ALDH1A1 APOD APOE ARC ATP1B1 BAG2 BGN C11orf96 C7 CALD1 CCDC80 CCN1 CCN2 CCND1 CD55 CD81 CDC42EP3 CITED2 CKB CLEC2B CLU CNN1 COL12A1 COL1A1 COL1A2 CRABP2 CRYAB CSRP1 CYP1B1 DCN DES DSTN ECM1 EMP1 ERRFI1 FILIP1 FILIP1L FLNA FOSL1 FTL H2AZ1 HMGA1 HSD17B6 HSPA6 ICAM1 ID1 ID3 IGF2 IGFBP2 IGFBP5 KCNE4 KCNG1 KCNMA1 LMOD1 LPP LUM MAP2K3 MCAM MFAP5 MMP11 MSX1 MT1A MT1X MT2A MYH11 MYL9 MYLK NEXN NFATC2 NFKB1 NFKBIA OGN PCP4 PDLIM3 PENK PHLDA1 PHLDA2 PI15 PIM3 PLAC9 PLAUR PLN POSTN PPP1R12B PPP1R14A PRELP PTGER3 RBP7 RGS5 RPS17 RPS2 RSPO3 SCGB1D2 SCGB1D4 SCGB2A1 SFRP1 SFRP4 SLC2A1 SLC2A3 SLMAP SMOC2 SOCS3 SOD2 SORBS1 SOX4 SPARCL1 SVIL SYNPO2 TAGLN TAGLN2 TES TGM2 TIMP1 TPM1 TPM2 TSHZ2 TWIST2 VCAN WFDC2 ZFP36

Column: 41421_2022_438_MOESM14_ESM.xlsx-SECRETORY-Unnamed_0
Caption: subpopulations: MFAP5+ myometrial, DCN+ myometrial, and secretory myometrial muscle cells (Supplementary Fig. S2e, Tables **S14**)  Supplementary Table S14
Genes (222): ABRACL ACKR1 ACSL5 ACTA2 ADAMTS4 AKAP12 ALDH1A3 ALDH6A1 ANXA1 APOE AQP1 ARID5B ARL4D ARRDC3 ASPN ASRGL1 ATP1A1 ATP6V1G1 B2M C11orf96 C12orf75 CALD1 CCDC80 CCL2 CCN1 CCN2 CCND1 CD52 CD74 CD81 CD9 CDKN1A CEBPD CES1 CHRDL1 CHRDL2 CITED2 CITED4 CKB CKS2 CLDN3 CNDP2 COA8 COL12A1 COL1A1 COL1A2 COL3A1 CREM CRIP2 CRYAB CST1 CTSD CXCL12 CXCL2 CXCR4 CYB5A CYBA DDIT4 ECRG4 EGFL7 EGR2 ELF3 ELK3 ETS2 EZR FHL2 FILIP1 FILIP1L FLNA FOSL1 GADD45A GADD45G GDF15 GNG11 GNLY GREM1 GSN GUCY1A2 H2AZ1 H4C3 HBA2 HBB HBEGF HERPUD1 HES1 HLA-A HLA-B HLA-C HLA-DRA HLA-E HMGA1 HPGD HSD17B6 HSPA1A HSPB8 ICAM1 ID1 IDH1 IER3 IFI27 IGFBP2 IGFBP5 IGFBP6 IGFBP7 INSIG1 INSR ISG15 KCNE4 KCNG1 KCNK6 KCNMA1 KLF2 KLF6 KRT18 KRT8 LAMA4 LAPTM4B LDLR LEFTY2 LIMS1 LMCD1 LMOD1 LRRC26 LUM MFAP5 MGP MGST2 MMP11 MPZL2 MSMO1 MT-CO1 MT-CO2 MT-ND4 MT1E MT2A MUC1 NDUFC2 NEXN NFKBIA NHERF2 NICOL1 NPDC1 NR4A3 NRP2 OGN PAGE4 PAPSS1 PCP4 PGRMC1 PHLDA1 PI15 PIM3 PLAUR PLIN2 PLN PLPP2 PRELP PRSS23 PRXL2A PSMB9 PTGDS PTGER3 RAMP2 RASD1 RBP1 RCN1 RCN2 RGS16 RGS2 RPS17 RSPO3 SCGB1D2 SCGB1D4 SCGB2A1 SERPINE1 SFRP1 SIAH2 SIK1 SLC25A1 SLC2A1 SLPI SMIM22 SMOC2 SOCS3 SOD2 SORBS1 SOX17 SOX4 SPARC SPINT2 SPON2 SRGN STMN1 STX18 SVIL SYNGR2 TAP1 TCIM TES TGM2 THY1 TLE1 TMED3 TMEM101 TMEM141 TMSB10 TNFAIP2 TNFAIP3 TSC22D1 TSC22D3 TSTD1 TUBB4B TWIST2 UGCG USP53 VAMP8 VWA1 WDR74 WFDC1 WFDC2 ZCCHC12 ZFP36

Column: 41421_2022_438_MOESM10_ESM.xlsx-ADIRF-Unnamed_0
Caption: secretory vascular, inflammatory vascular, and DES+ vascular smooth muscle cells (Supplementary Fig. S2c, Tables **S10**)  Supplementary Table S10
Genes (216): ACTA2 ADGRF5 ADIRF ANGPT2 APOE ARHGDIB ARID5B ATP1A1 AVPR1A B2M BCAM BGN BST2 BTG3 C11orf96 C12orf75 C1QTNF1 CADM1 CALD1 CCDC3 CCDC80 CCL2 CCL8 CCN1 CCN2 CCND1 CD74 CD81 CDKN1A CFD CH25H CITED2 CLU CNDP2 CNN1 COL1A1 COL1A2 COL3A1 COL4A1 CREM CRIP1 CRIP2 CRYAB CSRP1 CSRP2 CST1 CTSC CTSK CXCL2 CXCL3 CXCL8 CYBA CYP1B1 DCN DSTN ECM1 ECRG4 EDNRB ELF3 EMP1 FABP5 FBXO32 FGF7 FHL5 FLNA FOXC1 FOXC2 FRMD4B FRZB FTL GADD45B GBP1 GEM GNG11 GUCY1A2 H4C3 HAS1 HBA2 HBB HERPUD1 HES4 HIGD1B HLA-A HLA-B HLA-C HLA-DRA HLA-E HRH2 HSPB6 HSPB8 ID1 ID3 ID4 IDH1 IER3 IFI27 IGF1 IGFBP2 IGFBP3 IGFBP6 IL32 IL6 INHBA ISG15 KIAA0040 KLF2 KLF6 KRT18 KRT19 KRT8 LAMA4 LAPTM4B LBH LMOD1 LPP LRRC26 LUM MAP3K7CL MAT2A MCAM MFAP4 MMP11 MT-CO1 MT-CO2 MT-ND4 MUC1 MUSTN1 MYH11 MYL9 NEXN NFIB NFKBIA NHERF2 NICOL1 NPDC1 NR4A2 NR4A3 NRGN NTRK2 P2RX1 PDLIM3 PHLDA1 PHLDA2 PI15 PLAC9 PLAT PMAIP1 PPP1R12B PPP1R14A PROCR PRSS23 PRXL2A PSMB9 PTGDS PTN PTP4A3 RAMP2 RBP1 RCAN2 RCN1 RCN2 RERGL RGCC RGS5 RPS17 RRAD S100A4 SAT1 SCGB1D2 SCGB1D4 SCGB2A1 SERPINE1 SFRP1 SFRP4 SGK1 SIK1 SLC2A3 SLIT3 SLMAP SLPI SMIM22 SNCG SOCS3 SOD2 SOD3 SORBS2 SOX17 SOX4 SPARC SPON2 SPRY1 STEAP4 STMN1 SYNE2 TAGLN TAP1 TCIM TENT5A TFPI THY1 TLE1 TMEM101 TMEM141 TMSB10 TNFAIP3 TPM1 TPM2 TSHZ2 TUBA1B TUBB2B UGCG VCAN WDR74 WFDC2 YBX3 ZNF331

Column: 41421_2022_438_MOESM10_ESM.xlsx-SECRETORY-Unnamed_0
Caption: secretory vascular, inflammatory vascular, and DES+ vascular smooth muscle cells (Supplementary Fig. S2c, Tables **S10**)  Supplementary Table S10
Genes (212): ABRACL ACSL5 ACTA2 ACTG2 ADAMTS4 ADIRF AKAP12 ANGPT2 APCDD1 APOE AQP1 ARRDC3 ASRGL1 ATP1A1 ATP6V1G1 AVPR1A B2M BST2 C11orf96 C12orf75 CALD1 CAPS CCDC80 CCL2 CCN1 CCN2 CD74 CD81 CDH6 CDKN1A CEBPD CH25H CITED2 CLDN3 CLDN4 CLU CNDP2 CNN1 COA8 COL1A1 COL1A2 COL3A1 COL4A1 CPE CREM CRYAB CSRP1 CSRP2 CST1 CTSC CXCR4 CYB5A CYBA DES DLX5 DSTN ECRG4 EGR2 ELF3 ELL2 EZR FBXO32 FLNA FOXC1 FOXC2 FRMD4B FTH1 GADD45A GADD45B GJA4 GNG11 GNLY H4C3 HAS1 HBA2 HBB HERPUD1 HES1 HES4 HIGD1B HLA-A HLA-B HLA-C HLA-DRA HLA-E HMGB3 HOPX HPGD HSPA1A HSPB6 HSPB8 ICAM1 ID1 ID4 IDH1 IER3 IFI27 IGFBP2 IGFBP5 IGFBP6 IL6 INHBA INSIG1 ISG15 KIAA0040 KRT18 KRT19 KRT8 LGI4 LMCD1 LMOD1 LPP LRRC26 LUM MAGED1 MCAM MGP MMP11 MT-CO1 MT-CO2 MT-ND4 MT1A MT1E MT1G MT2A MUC1 MYH11 MYL9 MYLK NEXN NHERF2 NOTCH3 NPDC1 NR4A2 NR4A3 OCIAD2 OGN PAPSS1 PDLIM3 PGF PHLDA1 PHLDA2 PI15 PLAC9 PLAT PMAIP1 PPP1R14A PRXL2A PSMB9 PTGDS PTN RAMP2 RASD1 RCN1 RCN2 RERGL RGS5 RPS17 S100A10 S100A4 SAT1 SCGB1D2 SCGB1D4 SCGB2A1 SEC14L1 SFRP4 SGK1 SIK1 SLMAP SLPI SMIM22 SNCG SOCS3 SOD2 SORBS2 SOX17 SOX4 SPARC SPARCL1 SPINT2 SPON2 SPRY1 STEAP4 STMN1 STX18 SVIL TAGLN TAP1 TCIM TGM2 THBD THY1 TLE1 TMED3 TMEM101 TMEM141 TMSB10 TNC TNFRSF12A TP53I3 TPD52L1 TPM1 TPM2 TSC22D1 TSC22D3 TUBB2B VAMP8 WDR74 WFDC1 WFDC2 YBX3 ZNF331

Column: 41421_2022_438_MOESM10_ESM.xlsx-INFLAMMATORY-Unnamed_0
Caption: secretory vascular, inflammatory vascular, and DES+ vascular smooth muscle cells (Supplementary Fig. S2c, Tables **S10**)  Supplementary Table S10
Genes (179): ACTA2 ACTG2 ADAMTS4 ADAMTS9 ADGRF5 ADIRF ADRA2A APOD APOE ARID5B ASPN BCAM BGN BTG3 C12orf75 C1QTNF1 CALD1 CCDC3 CCDC80 CCL2 CCL8 CCN1 CCN2 CCND1 CD55 CD81 CD9 CDH6 CDKN1A CEBPD CFD CKB CLEC2B CLU CNN1 COL1A1 COL1A2 COL3A1 COL4A1 CPE CRABP2 CRIP1 CRIP2 CRYAB CSRP1 CSRP2 CST1 CTSC CTSK CXCL2 CXCL3 CXCL8 CYP1B1 DCN DES DSTN EDNRB EMP1 ESAM FGF7 FHL5 FILIP1L FLNA FRZB FTL GADD45B GEM GJA4 GUCY1A2 H4C3 HLA-B HLA-C HOPX HRH2 HSPA1A HSPB8 ICAM1 ID3 IDH1 IER3 IFI27 IGF1 IGFBP2 IGFBP5 IL32 IL6 JAG1 KLF2 KRT18 KRT8 LAMA4 LBH LMOD1 LPP LUM MAP3K7CL MCAM MEF2C MFAP4 MGST2 MT1A MT1E MT1G MT2A MUSTN1 MYH11 MYL9 MYLK NDUFC2 NEXN NFIB NFKB1 NFKBIA NNMT NRGN NTRK2 OGN P2RX1 PDGFA PGF PHLDA2 PIM3 PLAC9 PLN PPP1R12B PPP1R14A PROCR PRSS23 PTGDS PTN PTP4A3 RBP1 RCAN2 RERGL RGS16 RPS17 RPS2 RRAD S100A4 SCGB1D2 SCGB1D4 SCGB2A1 SERPINI1 SFRP1 SFRP4 SLIT3 SLMAP SNCG SOD2 SOD3 SORBS2 SOX4 SPARC SPON2 SSTR2 STC2 STEAP4 SYNE2 SYNGR2 TAGLN TCEA3 TENT5A TGFBI THY1 TIMP1 TIMP3 TNFAIP2 TNFAIP3 TNFAIP6 TPM1 TPM2 TSC22D1 TSC22D3 TSHZ2 TWIST2 UGCG VCAN WFDC1 WFDC2

Column: 41421_2022_438_MOESM10_ESM.xlsx-DES-Unnamed_0
Caption: secretory vascular, inflammatory vascular, and DES+ vascular smooth muscle cells (Supplementary Fig. S2c, Tables **S10**)  Supplementary Table S10
Genes (161): ACTA2 ACTG2 ADIRF ADRA2A ANXA1 ANXA2 APOLD1 ARID5B ATP1A1 ATP1B1 B2M BAG2 BCAM BGN BST2 BTG3 C1QTNF1 CAV1 CCDC3 CCDC80 CCND1 CD9 CDC42EP3 CDH6 CDKN1A CENPW CHRDL1 CHRDL2 CITED2 CKB CKS2 CNN1 COL12A1 COL1A1 COL3A1 COXFA4L2 CPE CRIP1 CRIP2 CRYAB CSRP1 CSRP2 CXCL12 DDIT4 DES DUSP5 EPAS1 ESAM FABP5 FHL2 FILIP1 FILIP1L FLNA FOXC1 FOXS1 FRZB GADD45A GADD45G GEM H4C3 HES4 HIGD1B HLA-A HLA-B HLA-C HOPX HSPB8 ID4 IDH1 IFI27 IGF1 IGFBP5 IGFBP7 IL6 KCNG1 KCNK6 KCNMA1 KCTD12 KLF2 KLF6 LAMA4 LBH LDLR LEFTY2 LGI4 LMCD1 LMOD1 LPP MAP3K7CL MCAM MEF2C MFAP5 MGP MGST2 MUSTN1 MYH11 MYLK NEXN NFKBIA NOTCH3 NRGN NRP2 NTRK2 P2RX1 PAGE4 PDK4 PDLIM3 PGF PHLDA1 PHLDA2 PLAC9 POSTN PPP1R12B PTGDS PTGER3 PTN PTP4A3 RCN1 RERGL RPS17 RPS2 RRAD RSPO3 S100A4 SAT1 SCGB1D2 SCGB1D4 SFRP1 SFRP4 SLIT3 SLMAP SMOC2 SNCG SOCS3 SOD3 SORBS1 SORBS2 SOX4 SPARCL1 SPON2 SRGN SVIL SYNGR2 SYNPO2 TAGLN TCEAL2 TES TGM2 TIMP3 TMED3 TMEM141 TNFAIP3 TNFRSF12A TPM1 TPM2 TPPP3 TSC22D1 TSC22D3 WFDC1 WFDC2 ZCCHC12

Column: 41421_2022_438_MOESM4_ESM.xlsx-ANTIGEN_PRESENTING-Unnamed_0
Caption: which possesses a unique set of genes and gene ontology (Supplementary Fig. S2a, Tables **S4**)  Supplementary Table S4
Genes (364): ABRACL ACE ACSL3 ADAMTS8 ADM AK4 AKR1C3 ALPL ANKRD37 ANXA1 APOE APOL1 AQP3 AREG ARG2 ARHGAP26 ARHGAP29 ARID5B ARL4D ART3 ASRGL1 ATP1A1 ATP6V0E2 ATP6V1C2 ATP6V1G1 B4GALT5 BBC3 BCL10 BHLHE41 BIRC3 BTG3 C11orf97 C12orf75 C19orf33 C1orf122 C2CD4A C2CD4B C4BPA C9orf152 CA12 CADM1 CAPS CAPSL CCDC146 CCDC78 CCDC80 CCL2 CCN1 CD36 CD55 CD81 CD83 CDH1 CDKN1A CENPF CFAP126 CFAP144 CFAP276 CFAP53 CFAP90 CIMAP1B CIMAP3 CIMIP1 CITED4 CKB CLCF1 CLDN1 CLDN3 CLDN4 CLU CNDP2 COA8 COL1A2 CP CPM CRACR2B CREB3L1 CREB3L4 CREG1 CRIP1 CRYAB CSF3 CSRP2 CST1 CX3CL1 CXCL1 CXCL2 CXCL3 CXCL8 CYB5A CYBA DEFB1 DHRS7 DLX5 DMKN DNAAF1 DNALI1 DUSP2 DUSP4 DUSP5 DYNLT2B EDN1 EDN2 EFHC2 EHF ELF3 ELL2 EMP1 EPHA2 ERLEC1 ERRFI1 ESR1 ETS2 F11R F2RL1 FAM110C FAM177A1 FAM216B FHL2 FOSL1 FOXJ1 FRMD4B FSTL3 G0S2 GABRP GADD45A GAL GBP2 GDA GEM GJB1 GNG11 GNLY GOLPH3 GPRC5A GPX3 GREM2 GSN H2AZ1 H4C3 HBA2 HBB HBEGF HERPUD1 HES1 HES4 HGD HIF1A HLA-A HLA-C HLA-DOB HMGA1 HMGB2 HMGB3 HMGCR HMGCS1 HMGN5 HMOX1 HOATZ HPGD HPRT1 HSD11B2 HSD17B2 HSPB8 ICAM1 ID4 IDH1 IDO1 IER3 IFI27 IFI6 IGF2BP2 IGFBP2 IGFBP5 IL20RA INSIG1 IRF6 ISG20 ITGA2 ITPKC IVNS1ABP JUP KCNG1 KCNK1 KCNK6 KLF5 KPNA2 KRT17 KRT18 KRT23 KRT7 KRT8 LAMB3 LAMC2 LDLR LIF LIPG LPCAT3 LRATD2 LRP4 LRRC26 MAFK MAGED1 MAOA MAP2K3 MAP2K6 MED24 MET MFHAS1 MIF MMP26 MMP7 MORN5 MRPL3 MS4A8 MSMO1 MT1E MT1F MT1G MT1H MT1M MT1X MT2A MUC1 MUC15 NCOA7 NDRG1 NDUFC2 NEDD9 NFKB1 NHERF1 NHERF2 NPDC1 NQO1 NR4A2 NUSAP1 OFD1 OMG PAEP PAQR4 PARD6B PCSK6 PDK4 PEBP4 PERP PFKFB3 PHLDA2 PI3 PIERCE1 PLA2G4F PLAAT3 PLAU PLAUR PLIN2 PLLP PMAIP1 PPP1R1B PRR15 PRR15L PSAT1 PSMB9 PTGDS RAB11FIP1 RALGDS RAP2B RASD1 RASSF4 RASSF7 RCN1 RCN2 RESF1 RETREG1 RHPN2 RIIAD1 RIMKLB RNF144B RNF39 RPS17 RRAD RSPH1 S100A1 S100A10 S100A14 S100P SAT1 SCGB1D2 SCGB2A1 SCGB2A2 SDC4 SDCBP2 SERINC5 SERPINA1 SERPINB9 SFN SGK1 SGMS2 SIAH2 SIK1 SLC12A7 SLC15A2 SLC25A1 SLC26A2 SLC2A1 SLC39A14 SLC39A8 SLC7A1 SMIM22 SMIM24 SMS SNTN SOD2 SOX17 SOX4 SOX9 SPDEF SPMIP6 SPP1 SQLE SRARP ST6GALNAC1 STC1 STEAP4 STMN1 STX18 STXBP2 STXBP6 SYNE2 SYNGR2 TACSTD2 TAP1 TAP2 TCEA3 TCIM TEKT1 TES THEM4 THUMPD1 TICAM1 TM4SF1 TMC5 TMED3 TMEM101 TMEM141 TMSB10 TMX4 TNFAIP2 TNFAIP3 TNFRSF12A TOP2A TP53I3 TPD52 TPD52L1 TPPP3 TRIM25 TSC22D3 TSPAN13 TUBB4B TXNRD1 UGCG USP53 WDR77 YBX3 ZC3HAV1 ZNF165

Column: 41421_2022_438_MOESM4_ESM.xlsx-EMT-Unnamed_0
Caption: which possesses a unique set of genes and gene ontology (Supplementary Fig. S2a, Tables **S4**)  Supplementary Table S4
Genes (384): ABCG1 ABHD11 ABRACL ACSL3 ACSL5 ADAM15 ADAMTS8 AGR2 AK4 AKR1C3 ALCAM ALDH6A1 ALPL ANK3 ANKRD37 ANXA1 ANXA2 APOE APOL1 APOL2 APOL4 AREG ARHGAP29 ARL4D ASRGL1 ATP1A1 ATP6V0E2 ATP6V1G1 B4GALT5 BASP1 BBC3 BCL10 BHLHE41 BIRC3 BST2 BTG3 C1orf122 C2CD4B C9orf152 CA12 CADM1 CAPS CAPSL CBR3 CCL2 CCL20 CCN1 CCNB1 CCND1 CD36 CD81 CD83 CDK1 CDS1 CENPM CFAP90 CFI CIMAP1B CITED4 CKB CKS2 CLCF1 CLDN3 CLDN4 CLDN5 CLU CMTM6 CNDP2 COA8 COL12A1 COL1A2 CPM CRABP2 CRACR2B CREB3L1 CREG1 CSF3 CSRP2 CST1 CTNNA2 CXCL1 CXCL3 CXCR4 CYB5A DCDC2 DDIT4 DEPP1 DHRS7 DLG5 DLX6 DMKN DNAJB13 DNAJC10 DNAJC15 DUOX1 DUOXA1 DUSP5 EDN1 EDN2 EFHC2 ELP3 EMID1 EMP1 ENPP3 ERLEC1 ERRFI1 ESR1 F2RL1 FAM177A1 FGFBP1 FHL2 FOSL1 FSTL3 FTH1 FXYD3 G0S2 GADD45A GCNT3 GJA1 GJB1 GMNN GMPR GNG11 GNLY GOLPH3 GPRC5A GPT2 GREM2 GSN H2AC6 HBA2 HBB HERPUD1 HES1 HES4 HGD HILPDA HLA-C HLA-DMB HLA-DOB HLA-E HMGA1 HMGB2 HMGB3 HMGCR HMGCS1 HMGN5 HOATZ HOMER2 HOXB6 HOXB7 HPGD HPN HPRT1 HSD11B2 HSD17B2 HSPA1A HSPB8 ID4 IDH1 IDO1 IER3 IFI27 IFI6 IGF2BP2 IGFBP2 IGFBP7 IHH IL20RA INSIG1 ISG15 ITGB8 ITPKC IVNS1ABP KCNG1 KCNK1 KCNK6 KLF2 KRT17 KRT18 KRT8 KYNU LAMC2 LAPTM4B LBH LDLR LIF LIPG LMO7 LPCAT3 LRP4 LRRC1 LRRC26 LYPLA1 MAP2K6 MED24 MFSD2A MGST1 MGST2 MIF MMP26 MMP7 MPZL2 MRPL3 MS4A8 MSMO1 MT1E MT1F MT1G MT1H MT1M MT1X MT2A MUC1 MUC15 NDUFC2 NFIB NFKBIA NHERF1 NHERF2 NIBAN2 NNMT NOSTRIN NPAS3 NQO1 NR4A2 NSG1 NUAK2 NUDT16 OFD1 OMG PAPSS1 PAQR4 PAX2 PCCA PCLAF PCNA PCSK6 PDZK1IP1 PEBP4 PERP PFKFB3 PGRMC1 PHF8 PHLDA2 PI3 PIGA PKP2 PKP3 PLA2G4F PLAUR PLIN2 PLLP PMAIP1 PODXL POLR1F POU5F1 PPM1H PPP1R1B PRKX PRR15L PRXL2A PSAT1 PSENEN PSMB9 PTGDS RAB11FIP1 RAMP2 RASD1 RASSF4 RASSF7 RBM47 RCAN1 RCN1 RCN2 RIMKLB RND1 RNF144B RPS17 RPS6KA5 RSPH1 RXFP1 S100A10 S100A11 S100A14 S100P SAA1 SAMHD1 SCGB1D2 SCGB1D4 SCGB2A1 SCGB2A2 SDC4 SEC14L1 SECISBP2L SERPINA1 SERPINA5 SERPINB9 SGK1 SH3GLB2 SIAH2 SIK1 SLAIN1 SLC15A2 SLC25A1 SLC2A1 SLC30A2 SLC34A2 SLC39A8 SLC7A1 SLPI SMAD9 SMIM22 SMS SOCS3 SORBS2 SOX17 SOX4 SOX9 SPARC SPMIP6 SPP1 SPRY1 SQLE ST6GALNAC1 STC1 STC2 STEAP4 STMN1 STXBP2 TACSTD2 TAP1 TAP2 TCEA3 TCIM TENT5A TES TFPI2 THAP4 THEM4 THUMPD1 TIMP1 TK1 TLE1 TMED3 TMEM101 TMEM141 TMSB10 TNC TNF TNFAIP2 TNFAIP3 TNFRSF12A TNNC1 TOP2A TP53I3 TPD52 TPD52L1 TPPP3 TRH TRIM25 TSC2 TSC22D3 TSHZ2 TSTD1 TUBA1B TUBB2B TUBB4B TXNRD1 UBALD2 UBE2C UGCG UPK1B VAMP8 VNN1 WARS1 WDR77 WFDC2 WHRN WNT7A ZDHHC12 ZMYND10 ZNF165 ZWINT

Column: 41421_2022_438_MOESM4_ESM.xlsx-SECRETORY-Unnamed_0
Caption: which possesses a unique set of genes and gene ontology (Supplementary Fig. S2a, Tables **S4**)  Supplementary Table S4
Genes (413): ACE ACSL3 ACSL4 ACSL5 ADAMTS8 ADM AFDN AGR2 AGR3 AKAP19 AKR1C3 ALPL ANG ANXA2 APOE APOL1 AQP1 AQP3 AREG ARG2 ARHGAP26 ARHGAP29 ARID5B ARL4C ARL4D ARL5B ARRDC3 ART3 ATOH8 ATP1B1 ATP2A2 ATP6V0E2 ATP6V1C2 B4GALT5 BBC3 BCL10 BIRC3 BTG3 C11orf96 C19orf33 C2CD4A C2CD4B C4BPA C6orf132 C6orf141 C9orf152 CAPN6 CAPS CAPSL CBR3 CCDC170 CCL20 CCNB1 CCND1 CD320 CD55 CDCP1 CDH1 CDKN1A CEBPD CENPF CENPM CFAP144 CFAP276 CFAP90 CFLAR CIMAP3 CIMIP1 CITED2 CKB CKS1B CLCF1 CLDN1 CLDN3 CLDN4 COA8 COL1A1 CP CRACR2B CREB3L4 CRISP3 CRYAB CSF3 CST1 CTNNA2 CX3CL1 CXCL14 CXCL2 CXCL8 CYBA CYP24A1 CYP26A1 DEFB1 DEFB4A DEPP1 DNAJC10 DNALI1 DSP DUOX1 DUOXA1 DUSP2 DUSP23 DUSP4 DUSP5 DUSP6 EDN1 EFHC1 EFHC2 EFNA1 EHF ELF3 ELL2 ELP3 EMID1 ENPP3 ENTPD3 EPHA2 ERBB3 ERLEC1 ERRFI1 ESR1 ETS1 ETS2 F11R F2RL1 FAM110C FAM177A1 FOSL1 FOXJ1 FRMD4B FSTL3 FTH1 FXYD3 G0S2 GABRP GADD45A GADD45B GADD45G GAL GBP1 GBP2 GDA GEM GGCT GGH GJB1 GLRX GMNN GNG11 GNLY GPRC5A GPX3 GREM2 H2AZ1 HAP1 HBA2 HBB HBEGF HERPUD1 HES1 HIF1A HILPDA HLA-A HLA-B HLA-C HLA-DMB HLA-E HMGA1 HMGB2 HMGB3 HMGCR HMGN5 HMOX1 HOATZ HOMER2 HPGD HPRT1 HSPB8 ICAM1 IDH1 IDO1 IER3 IFI27 IGF2BP2 IGFBP2 IGFBP5 IHH IL1R1 INSIG1 IRF6 ISG20 ITGA2 ITGB8 ITPKC JUP KCNG1 KCNK1 KIAA0040 KIF9 KLF5 KLF6 KRT18 KRT23 KRT7 KRT8 KRT80 LAMB3 LAMC2 LDLR LIF LMO7 LPCAT3 LPP LRATD2 LRP4 LRRC26 LYPD3 MAFK MAOA MAP2K3 MET MFHAS1 MFSD2A MGST1 MIF MKI67 MMP7 MORN2 MPZL2 MT-ND4 MT1A MT1E MT1F MT1G MT1H MT1M MT1X MT2A MYH11 NABP1 NCEH1 NCOA7 NDRG1 NDUFC2 NEDD9 NFKB1 NFKBIA NHERF2 NIBAN2 NICOL1 NNMT NPDC1 NR4A3 OCLN OFD1 OMG ORM1 OVOL1 PAEP PAPSS1 PAQR4 PARD6B PAX8 PCLAF PDK4 PDLIM1 PDZK1IP1 PEBP4 PERP PFKFB3 PHYHIPL PIERCE1 PIGR PIM3 PKHD1L1 PLA2G4F PLAAT3 PLAU PLAUR PLIN2 PLLP PNP POU5F1 PPM1H PPP1R1B PRKX PRR15 PRRG4 PSAT1 PSENEN PSMB9 PTGDS PTP4A1 PTTG1 RAB11FIP1 RALGAPA2 RALGDS RAP2B RASD1 RASEF RASSF4 RBM47 RCN1 RCN2 RDH10 RESF1 RETREG1 RGCC RHPN2 RIMKLB RNF39 RPS17 RPS2 RPS6KA5 RRAD RSPH1 RXFP1 S100A1 S100A14 S100P SAMHD1 SAT1 SCGB1D4 SCGB2A1 SCGB2A2 SCNN1A SDC4 SDCBP2 SERINC5 SERPINA5 SERPINB9 SFN SGK1 SGMS2 SGPP2 SHB SHROOM3 SIK1 SLC12A7 SLC25A1 SLC26A2 SLC30A2 SLC34A2 SLC39A14 SLC39A8 SLC46A2 SLC60A1 SLC6A6 SLC7A1 SLC7A5 SLCO4A1 SLPI SMIM22 SOD2 SORD SOX17 SPDEF SPINT1 SPMIP6 SPP1 SRARP ST6GALNAC1 STC1 STMN1 STX18 STXBP6 SYNE2 TACSTD2 TAP1 TC2N TCEA3 TCIM TES TESMIN THUMPD1 TICAM1 TK1 TLE1 TM4SF1 TMC5 TMED3 TMEM106C TMEM141 TMEM154 TNFAIP2 TNFAIP3 TNFRSF12A TNFSF10 TOP2A TP53I3 TPD52L1 TPPP3 TRAF4 TRH TRIM25 TSC22D3 TSHZ2 TSPAN1 TSTD1 TUBA1B UBALD2 UBE2C UGCG USP43 USP53 USP54 WDR77 WFDC2 XDH YOD1 ZC3HAV1 ZDHHC12 ZWINT

Column: 41421_2022_438_MOESM4_ESM.xlsx-PROLIFERATIVE-Unnamed_0
Caption: which possesses a unique set of genes and gene ontology (Supplementary Fig. S2a, Tables **S4**)  Supplementary Table S4
Genes (196): ALPL ANLN ARHGAP11A ASF1B ASPM ATAD2 ATP6V1C2 ATP6V1G1 AURKA AURKB B4GALT5 BIRC3 BIRC5 C19orf33 C2CD4A C2CD4B CAPS CAPSL CCDC34 CCL2 CCNA2 CCNB1 CCNB2 CCND1 CD320 CD36 CDC20 CDC6 CDCA3 CDCA5 CDK1 CDKN3 CEBPD CENPA CENPE CENPF CENPK CENPM CENPU CENPW CEP55 CFAP126 CFAP90 CIMAP1B CKAP2 CKS1B CKS2 CLDN3 CLDN4 CLSPN CRIP1 CSF3 DEFB1 DEPDC1 DEPP1 DHFR DIAPH3 DLGAP5 DUOX1 DUSP4 DUSP5 EFHC2 EFNA1 ELP3 ENPP3 ERRFI1 ESCO2 FABP5 FAM110C FAM111B FAM177A1 FEN1 FOXJ1 FOXM1 GABRP GADD45A GBP2 GGCT GGH GINS2 GTSE1 H2AZ1 H4C3 HJURP HMGB2 HMGB3 HMMR HOATZ HPGD IER3 IGFBP2 IGFBP5 INSIG1 IQGAP3 ISG15 ISG20 JPT1 KIF11 KIF14 KIF20A KIF23 KIF2C KIFC1 KLF5 KNL1 KPNA2 KRT19 KRT7 LCP1 LIF LIMS1 LRATD2 MAD2L1 MELK MIF MKI67 MMP26 MT1E MT1F MT1G MT1H MT1X MXD3 MYBL2 NAV2 NCAPG NDRG1 NEK2 NFKBIA NUF2 NUSAP1 OMG PAPSS1 PBK PCLAF PCNA PERP PFKFB3 PIGR PIM3 PKMYT1 PLAAT3 PLK1 PRC1 PTP4A1 PTTG1 RAB11FIP1 RACGAP1 RAD51AP1 RASD1 RCN1 RCN2 RPS17 RRM2 RSPH1 SACK1D SAPCD2 SCGB1D4 SCGB2A1 SERPINA5 SFRP4 SGK1 SGO1 SGO2 SLC26A2 SLC39A14 SMC4 SMS SOD2 SOX4 SPC24 SPC25 STC1 STMN1 TACC3 TFPI2 TK1 TM4SF1 TMEM101 TMEM106C TNFAIP2 TNFAIP3 TOP2A TPX2 TROAP TSC22D1 TUBA1B TUBA1C TUBB4B TYMS UBE2C UBE2T UGCG USP53 ZDHHC12 ZWINT

Column: 41421_2022_438_MOESM4_ESM.xlsx-CILIATED-Unnamed_0
Caption: which possesses a unique set of genes and gene ontology (Supplementary Fig. S2a, Tables **S4**)  Supplementary Table S4
Genes (450): ACSL3 ADAMTS8 ADM AGR3 AK7 AKAP14 ALDH6A1 ALPL ANAPC4 ANKRD37 ANKRD66 ANKUB1 ANXA1 APOBEC4 AQP3 ARG2 ARHGAP18 ARHGAP26 ARL5B ARMC3 ARSD ATP1A1 ATP2A2 ATP6V0E2 ATP6V1G1 BASP1 BBOF1 BIRC3 BMPR1B BTG3 C10orf95 C11orf16 C11orf97 C12orf75 C1orf87 C21orf58 C6 C6orf118 C6orf52 C7orf57 C9orf152 CABYR CADM1 CALD1 CAPS CAPSL CATIP CATSPERD CCDC146 CCDC17 CCDC170 CCDC34 CCDC39 CCDC74A CCDC78 CCDC80 CCDC81 CCN2 CCNA1 CCND1 CD164L2 CD36 CD83 CDHR3 CDHR4 CDKN1A CDKN2A CDS1 CEACAM1 CEBPD CEL CENPM CFAP107 CFAP126 CFAP144 CFAP157 CFAP161 CFAP206 CFAP210 CFAP221 CFAP251 CFAP263 CFAP276 CFAP299 CFAP300 CFAP43 CFAP45 CFAP46 CFAP52 CFAP53 CFAP57 CFAP70 CFAP73 CFAP77 CFAP90 CFAP95 CHST9 CIBAR2 CIMAP1B CIMAP3 CIMIP1 CIMIP2B CITED2 CITED4 CLDN4 CLGN CLXN CNDP2 COL1A2 CPM CRACR2B CREB3L1 CREB3L4 CREG1 CRIP1 CRIP2 CST1 CTSS CXCL2 CXCL8 CXCR4 CYB561 CYB5A CYP4B1 DCDC2 DCDC2B DEFB1 DEFB4A DHRS7 DMKN DNAAF1 DNAAF11 DNAAF3 DNAAF6 DNAH10 DNAH11 DNAH12 DNAH5 DNAH7 DNAH9 DNAI1 DNAI2 DNAI3 DNAI4 DNAI7 DNAJA4 DNAJB13 DNALI1 DRC1 DRC10 DRC12 DRC2 DRC3 DRC9 DTHD1 DUOX1 DUSP2 DUSP23 DUSP4 DYDC2 DYNLRB2 DYNLT2B DYNLT4 DYNLT5 EDN1 EFCAB10 EFHC1 ENKUR EPPIN ERICH3 ERLEC1 ERLN ESR1 ETS2 EZR F2RL1 FABP5 FABP6 FAM13C FAM216B FAM229B FAM81B FANK1 FHAD1 FNIP2 FOLR1 FOXJ1 FRMPD2 FSTL3 FTH1 FXYD3 GABRP GADD45A GDF15 GJB1 GMNN GMPR GNG11 GON7 GPRC5A GREM2 GSN GSTA3 H1-2 H2AC6 HERPUD1 HES1 HES4 HES6 HEY1 HLA-A HLA-B HLA-DMB HLA-DOB HLA-DRB1 HMGA1 HMGB3 HMGCS1 HOATZ HOMER2 HOXB6 HOXB7 HPGD HSD11B2 HYDIN ID1 ID3 ID4 IDH1 IER3 IFI27 IGFBP5 IGFBP7 IL1R1 IL20RA INSIG1 IRX3 ISG20 JAG1 KCNG1 KCNRG KIF19 KIF9 KLF6 KRT18 KRT8 LBH LDLR LDLRAD1 LEFTY1 LLGL2 LPCAT3 LRATD2 LRRC23 LRRC26 LRRC46 LRRC71 LRRC74B LRRIQ1 MAP3K19 MAPK15 MDH1B METTL27 MFSD2A MGST1 MMP26 MNS1 MORN2 MORN5 MPZL2 MRLN MRPL3 MS4A8 MSX1 MT-CO3 MUC13 MYH14 MYO10 NABP1 NAV2 NDUFC2 NEK5 NFKBIA NFKBID NHERF2 NICOL1 NME5 NPDC1 NQO1 NR4A2 NWD1 ODAD2 OMG PACRG PAEP PALMD PAPSS1 PAQR4 PDK4 PDLIM1 PDZK1IP1 PEBP4 PERP PHLDA2 PIERCE1 PLAAT2 PLAUR PLLP POU2AF1 PPA1 PPIL6 PPM1H PPP1R1B PPP1R42 PRKX PROM1 PRR29 PRSS8 PSENEN PTGER2 PTPRF RASSF4 RBM47 RCAN1 RCN1 RCN2 RIBC1 RIBC2 RIIAD1 RNF144B ROPN1L RPS17 RPS2 RRAD RSPH1 RSPH4A RSPH9 RXFP1 S100A1 S100A10 S100A11 S100A14 S100A16 S100P SAA1 SAMHD1 SAT1 SAXO2 SCGB1D4 SCGB2A1 SEC14L1 SERPINA5 SERPINA6 SERPINB1 SFN SFTA2 SGK1 SGMS2 SIAH2 SLC23A1 SLC25A1 SLC26A2 SLC34A2 SLC39A8 SLC44A4 SLC6A6 SLC7A1 SMIM22 SMIM5 SMS SNTN SOD2 SOX4 SPA17 SPAG1 SPAG17 SPAG8 SPATA17 SPATA18 SPDEF SPEF1 SPINT1 SPMIP6 SRARP SRGAP3 ST6GALNAC1 STC1 STK33 STMN1 STMND1 STOML3 STXBP6 SULT1E1 SYNGR2 TACSTD2 TAP1 TAP2 TCEA3 TCIM TDRD9 TEKT1 TEKT2 TEKT4 TFPI2 TIPE1 TLE1 TM4SF1 TMC5 TMED3 TMEM101 TMEM141 TMEM190 TMEM231 TMEM232 TMX4 TNFAIP3 TP53AIP1 TPD52 TPD52L1 TPPP3 TRH TRIM55 TSC22D1 TSPAN1 TSPAN13 TSTD1 TTC29 TUBA1B TUBA1C TUBB4B UBE2C UBXN10 UCP2 UPK1B USP53 VAMP8 VNN1 VWA3B WASHC2A WDR38 WDR49 WDR77 WFDC2 XDH YBX3 ZBBX ZDHHC12 ZFP36 ZMYND10 ZNF592

Column: 41421_2022_438_MOESM8_ESM.xlsx-INFLAMMATORY-Unnamed_0; 41421_2022_438_MOESM8_ESM.xlsx-SECRETORY-Unnamed_0
Caption: into two subpopulations, including inflammatory endothelial and secretory endothelial cells (Supplementary Fig. S2b, Tables **S8**)  Supplementary Table S8
Genes (258): ABCG2 ABL2 ACSL5 ADAM15 ADAMTS4 ADAMTS9 ADCY4 ADGRG1 ADIRF AKAP12 ALPL APCDD1 APLNR APOE APOLD1 AQP1 ARID5B ASRGL1 ATOH8 ATP6V1G1 BCAM BIRC3 BST2 C11orf96 C1orf115 C1orf122 CALD1 CAVIN2 CCDC80 CCL2 CCL21 CCN1 CCN2 CD200 CD320 CD53 CD55 CD59 CD74 CD81 CDKN1A CEBPD CITED4 CKB CLDN3 CLDN4 CLDN5 CLEC14A CLEC2B CLEC3B CLU CNDP2 CNN1 COA8 COL1A1 CRACR2B CRYAB CSF3 CST1 CTSD CXCL3 CYB5A CYBA CYYR1 DCN DDIT4 DEPP1 DES DLC1 DSTN EDN1 EGFL7 EGR2 EHD4 ELF3 EMP1 ENG ENTPD1 FAM107A FLT1 FOSL1 FTH1 G0S2 GADD45A GADD45G GEM GIMAP4 GIMAP5 GIMAP7 GJA1 GNG11 GNLY GPR146 GSN H2AC6 HBA1 HBA2 HBB HBEGF HERPUD1 HES1 HIF1A HLA-A HLA-B HLA-C HLA-DMA HLA-DPB1 HLA-DQA1 HLA-DQA2 HLA-DRA HLA-DRB1 HMGA1 HMGB3 HMOX1 HPGD HSPA1A HYAL2 ICAM1 ICAM2 IDH1 IER3 IFI27 IFI6 IGFBP2 IGFBP5 IL6 INSIG1 INSR ISG15 ITM2A KANK3 KCTD12 KIAA0040 KLF2 KRT18 KRT19 KRT8 LAPTM4B LEPR LIFR LIPA LPAR6 LRRC26 MAP2K3 MAST4 MEDAG MGP MGST2 MMRN2 MPZL2 MSX1 MT1M MT1X MUC1 MYH11 MYL9 MYLK NCOA7 NDRG1 NDUFC2 NEDD9 NFATC2 NFKB1 NFKBIA NHERF2 NNMT NOSTRIN NOTCH4 NPDC1 NR5A2 NUAK1 OCIAD2 OGN PAPSS1 PDK4 PDLIM1 PIK3R3 PLAUR PLK2 PLLP PLVAP PNP PSMB9 PTGDS PTPRE RALGDS RAMP2 RASIP1 RCAN1 RCN1 RCN2 RGCC RGS16 RND1 RNF144B ROBO4 RPS17 S100A10 SCGB1D2 SCGB1D4 SCGB2A1 SEC14L1 SELE SFRP1 SFRP4 SGK1 SIK1 SLC2A3 SLPI SMAD1 SMIM22 SMS SOCS3 SOD2 SORBS2 SOX18 SOX4 SOX7 SPINT2 SPP1 SPRY1 STC1 STMN1 STX18 SVIL SYNGR2 TAGLN TAP2 TGM2 THBD TIAM1 TIE1 TIMP1 TIMP3 TLE1 TM4SF1 TMCC3 TMED3 TMEM101 TMEM141 TMEM70 TMEM88 TNFAIP3 TNFRSF12A TPD52L1 TPM1 TPM2 TSC22D3 TSPAN13 TSTD1 UPP1 VCAM1 VWA1 VWF WDR74 WFDC2 ZFP36 ZNF385D

Column: 41421_2022_438_MOESM12_ESM.xlsx-NK-Unnamed_0; 41421_2022_438_MOESM12_ESM.xlsx-MACROPHAGE-Unnamed_0
Caption: of the human uterus clustered into macrophages and NK cells (Supplementary Fig. S2d, Tables **S12**)  Supplementary Table S12
Genes (318): A2M ACSL3 ACTG2 ADIRF AIF1 ALCAM ANXA1 AP1B1 APOC1 APOE ARHGAP18 ARID5B ARL4C ARPC5L ATP1B1 BAG2 BASP1 BCL2A1 BIRC3 C11orf96 C12orf75 C1QA C1QB C1QC C1orf162 C3 C3AR1 C5AR1 CALD1 CALHM6 CAPG CAV1 CCL19 CCL20 CCL8 CCN1 CCR1 CD14 CD163 CD1C CD1E CD2 CD27 CD300A CD36 CD3D CD3E CD3G CD52 CD68 CD69 CD7 CD74 CD79A CD83 CD86 CD9 CEBPD CITED2 CLEC10A CLEC4E CLEC5A CLEC7A CMTM6 COL12A1 COL1A1 COL1A2 COL3A1 COL4A1 COXFA4L3 CPVL CREG1 CREM CRIP1 CRTAM CSF1R CST7 CSTA CTSB CTSC CTSD CTSS CTSW CXCL16 CXCL2 CXCL3 CXCL8 CXCR4 CYBA CYBB CYTIP DCN DDIT4 DES DNASE1L3 DSTN ENPP2 ENTPD1 EPAS1 EREG ETS1 ETS2 EVI2B F13A1 FAM177A1 FCER1G FCGR1A FCGR2A FCGR2B FCGR3A FCN1 FGD2 FGL2 FILIP1L FNIP2 FOLR2 FPR1 FPR3 FTH1 FTL FYB1 G0S2 GADD45A GADD45B GADD45G GLIPR1 GMFG GNLY GPR183 GPR34 GZMA GZMK H1-2 H4C3 HAMP HAVCR2 HBEGF HCK HIF1A HLA-DMA HLA-DMB HLA-DPA1 HLA-DPB1 HLA-DQA1 HLA-DQA2 HLA-DQB1 HLA-DRA HLA-DRB1 HMGB2 HMOX1 HSPA6 ID1 IDH1 IER3 IFI30 IGF1 IGFBP5 IGSF6 IL18 IL1B IL1RN IL2RB IL2RG IL32 IL4I1 IL7R INSIG1 IRF8 ISG20 ITGAX ITGB2 ITM2A JAML JCHAIN KCTD12 KLRB1 KYNU LAIR1 LAPTM5 LAT2 LBH LCP1 LGALS2 LGMN LILRB4 LIMS1 LIPA LMOD1 LPAR6 LPXN LSP1 LST1 LTB LTC4S LUM LY86 LY9 LY96 LYVE1 LYZ MATK MEF2C MFAP5 MGP MGST2 MMP9 MNDA MPEG1 MS4A4A MS4A6A MS4A7 MSR1 MT1A MT1E MYL9 MYLK MZB1 NCF2 NCKAP1L NFKBIA NFKBID NICOL1 NKG7 NLRP3 NPL NR4A2 NR4A3 OCIAD2 OGN OLR1 OSM PDE4B PFKFB3 PHACTR1 PLAUR PLD4 PLEK PLIN2 PLN PPA1 PTAFR PTGDS PTGER4 PTGS1 PTGS2 PTPRE RAC2 RAP2B RASSF4 RBM47 RCN2 RGS1 RGS2 RHOH RIPK2 RNF144B RPS17 RSPO3 S100A10 S100A11 S100A8 S100A9 SAMHD1 SAT1 SDS SERPINA1 SERPINB1 SERPINB9 SERPINE1 SFRP1 SFRP4 SGK1 SH3BGRL3 SIAH2 SIK1 SLC16A3 SMC4 SMOC2 SOD2 SOD3 SOX4 SPARC SPARCL1 SPI1 SPINT2 SRGN STX11 STXBP2 SWAP70 SYNE2 SYNGR2 TAGLN TASL TCIM TGFBI TGM2 THBD TIMP1 TIMP3 TLE1 TMSB10 TNFAIP2 TNFRSF18 TPM1 TPM2 TPM3 TREM1 TREM2 TSC22D1 TSHZ2 TYROBP UCP2 VAMP8 VMO1 VSIG4 WDR74 XCL2 ZFAND2A
